Paper: PMC10920960
Gene lists read by software from the paper's tables and supplementary files (Rummagene). Names were converted to human gene symbols, whatever the organism studied; row order is not kept.

Column: mmc3.pdf-0-AR
Genes (182): TNFAIP3 E2F3 GATA2 NSD3 FGFR2 GALNT12 LATS2 AMER1 PRKAR1A NSD1 RPTOR MET TSC1 HNF1A AKT1 ERCC2 IDH1 BRD4 DNMT3A MEN1 CCND1 SOCS1 KLF4 BRCA2 TRAF7 FLG PIK3CB NOTCH1 PMS2 DMD CBL MSH6 CEBPA ERBB4 SPEN ETV1 CDK12 KMT2D ATG3 RUNX1 NBN ESR1 JAK1 EGFR DICER1 FOXO1 CALR ARID1A FANCG MAP3K13 ARAF BRAF RET PIK3CG ALK RBM10 NF1 BRIP1 NRAS PLCG2 MUC16 CARD11 KDM5C PGR DDR2 MAPK1 SMARCA4 BRCA1 GLI1 RB1 AXIN2 AXL TET2 FGFR4 IL7R FOXP1 PDGFRB FANCA FLT4 MYCN FUBP1 TBX3 KDM5A MED12 ASXL1 TGFBR1 SLX4 FAT1 ALOX12B ARID5B ERBB3 ERBB2 NOTCH2 JAK2 IGF1R MSH3 PIK3R2 PARP3 PDGFRA EPHA5 PTPRS SOX9 NCOR1 ATR PAK1 GNAS CREBBP NTRK1 RARA ATM TSC2 TERT SYNE1 MEF2B HMCN1 TET1 RICTOR APC EP300 CTCF RASA1 IRS2 DNMT1 ARID2 TTN TP63 SMARCB1 FGFR1 SUZ12 MPL ABL1 DIS3 ARID1B MLH3 RNF43 TNFRSF14 RECQL4 CTNNB1 MSH2 ROS1 SF3B1 EPHB1 ERCC4 MAP3K1 IDH2 CIC NSD2 PBRM1 MTOR PTPRT ATRX FGFR3 MUTYH FLT1 COP1 AXIN1 KDR VEGFA DOT1L JUN FANCD2 KMT2C KMT2A MLH1 KDM6A PAK5 MYC SETD2 DNMT3B PIK3C2G POLD1 ERCC3 PAX5 IARS1 POLE FLCN MYCL SOX17 ERCC5 ASXL2 SMO NOTCH3
